Paper: PMC12664375
Gene lists read by software from the paper's tables and supplementary files (Rummagene). Names were converted to human gene symbols, whatever the organism studied; row order is not kept.

Column: main.nxml-Table_2-Gene; mmc1.pdf-6-Gene; mmc1.pdf-8-Gene; mmc2.pdf-15-Gene; mmc2.pdf-17-Gene
Genes (14): ARID5B, BAK1, BCL11A, CEBPE, ELK3, ERG, GATA3, IGF2BP1, IKZF1, IKZF3, JMJD1C, LHPP, TET1, TLE1

Column: mmc1.pdf-9-Gene; mmc1.pdf-10-Unnamed_0; mmc1.pdf-11-Gene; mmc2.pdf-18-Gene; mmc2.pdf-19-Unnamed_0; and 1 more
Genes (13): ARID5B, BAK1, BCL11A, BMI1, ELK3, ERG, GATA3, IGF2BP1, JMJD1C, LHPP, PIP4K2A, TET1, TLE1
